Source: Rummagene, which extracts columns of genes from supplementary tables. Genes are given as human symbols even where the study used another organism, and not in the table's order.

Genes (244): ABCE1, ABCF2, ABCF3, ABHD6, ABHD8, ACAT2, ACTR1A, ACTR2, ADAT2, ADPGK, ADPRH, ADSS2, AHSA1, AK2, AKAP1, AKIP1, ALDH18A1, ALG3, AMD1, ANAPC7, AP4S1, ARMC1, ARPC5, ATAD1, ATP6AP2, CAND1, CAV2, CDC42SE2, CERS6, CIAPIN1, CLDN12, CMPK1, CMTM6, CNIH1, CNPY4, COPB2, CRLS1, CTR9, CXXC5, CYP51A1, DCTN5, DDX47, DLAT, DNAAF10, DNAJA3, DNAJC11, DNAJC16, DNAJC5, DNM1L, DOLK, DOLPP1, DPAGT1, DPH3, DPP3, DRG1, EBP, EFNB1, EGLN3, EI24, EIF1AD, EIF2B1, EIF2B2, ELP3, EMC8, EPRS1, ERAL1, EXTL3, FBXO28, FBXO33, FDFT1, FLVCR2, G3BP1, GET1, GFER, GFM2, GFUS, GMPS, GNE, GNG7, GPN1, GSKIP, HAX1, HMGCS1, HMGN2, HNRNPAB, HNRNPH2, HSD17B7, HSPA13, HSPB8, HYOU1, IARS1, IBTK, IDH1, IDH3A, INSIG1, IRF8, ISCA2, KCTD14, KPNA1, KPNA6, KPTN, LDLR, LEO1, LPCAT3, LRRC42, LRRC59, LSS, LTA4H, LTV1, MAOB, MAPRE1, MCU, METTL1, METTL13, MIMS1, MINDY2, MINPP1, MKLN1, MRM2, MRPL12, MRPL48, MRPL51, MRPS18B, MRPS35, MRPS7, MTERF3, MTFP1, MTMR3, MTMR9, MTRF1L, MTX2, MVD, MYL12A, NADK, NANP, NDUFAF4, NKD1, NOLC1, NOP16, NOP58, NSUN2, NUP35, NUP43, NUP85, NUS1, OXNAD1, P4HA1, PALD1, PDE12, PDRG1, PEX2, PGAP3, PIGM, PINX1, PJA1, PLAAT3, PLEKHA8, PLPBP, POGLUT1, POLR2E, PPARGC1B, PPIL1, PPME1, PRMT5, PTCD3, RAB1A, RAB22A, RAB2B, RAC3, RASSF8, RDH11, RER1, RFT1, RIOK2, RNF121, RNF26, RPS4Y1, RRAGA, RWDD2B, SEC23IP, SELENOS, SENP8, SEPHS1, SF3B3, SIGMAR1, SKIC3, SLC20A1, SLC25A16, SLC25A19, SLC31A1, SLC39A10, SLC39A9, SLC48A1, SNRNP40, SNX11, SNX19, SNX4, SREBF1, SRP54, SRPRB, STARD4, STARD7, SUCO, SUMF2, SUPT4H1, TFRC, TGFBR1, THUMPD3, TIMCC, TIMM10B, TIMM22, TIMM44, TIMM8A, TMEM106C, TMEM181, TMEM203, TMEM242, TMEM33, TMEM35B, TMEM37, TMEM68, TOMM40, TRAP1, TRAPPC3, TRNT1, TSFM, TSLIG3A, TSR1, UBA2, UBA5, UGGT1, UHMK1, USP10, USP5, VCL, VMP1, VPS45, VPS4A, WAPL, WDR55, WDR75, YWHAG, ZPR1, ZW10
Column: 12864_2016_3405_MOESM1_ESM.docx-0-Supplementary_Table_S1_The_significant_genes_identified_by_SAM_in_VE_vs_CON_contrast_2

Paper: PMC5240399
